Paper: PMC9848821
Source: Rummagene, which extracts columns of genes from supplementary tables. Genes are given as human symbols even where the study used another organism, and not in the table's order.

Column: BMRI2023-6996307.nxml--Symbol
Caption: one another [127], and a complex interrelationship exists between obesity, diabetes, and cancers [128]. **Table 8**  List of linking DEGs with gene expression pattern and synopsis involved in the intercomorbidity associationPBX2HSD11B1HLA-DRAUCHL1LENG8HSPA1LCXCL8HLA-BKANSL1TRIM26MMP8PLA2G7FSTL3STC2BCL2A1PIK3C2GFIBINCHRNA1NPNTMEOX1POU2F2PTPRQSSUH2CILP2CDH2ABCA12CPXM1L1CAMARG2PTPRHCBSLGSTM1FKBP5MCEMP1OSCARCHD5SPATA13
Genes (36): LENG8, SPATA13, TRIM26, PLA2G7, CHD5, ARG2, CPXM1, MCEMP1, HSD11B1, HLA-DRA, UCHL1, GSTM1, SSUH2, PIK3C2G, CILP2, KANSL1, MMP8, HLA-B, CHRNA1, L1CAM, OSCAR, HSPA1L, CDH2, STC2, BCL2A1, FIBIN, FKBP5, CXCL8, MEOX1, PTPRQ, NPNT, FSTL3, PTPRH, POU2F2, ABCA12, PBX2
